Paper: PMC7458664
Source: Rummagene, which extracts columns of genes from supplementary tables. Genes are given as human symbols even where the study used another organism, and not in the table's order.

Column: KONI_A_1762473_SM6596.docx-1-Markers
Caption: Supplemental Material  Click here for additional data file
Genes (7): CD163, CD68, GOLGA7B, MYT1, PPFIA2, SH3RF2, TROAP
